Paper: PMC11780812
Gene lists read by software from the paper's tables and supplementary files (Rummagene). Names were converted to human gene symbols, whatever the organism studied; row order is not kept.

Column: 13048_2024_1565_MOESM1_ESM.pdf-0-NER
Genes (7): POLD1 XPA POLE XPC ERCC4 ERCC1 ERCC5

Column: 13048_2024_1565_MOESM1_ESM.pdf-1-Gene
Genes (7): FANCG RAD51C MSH6 BRCA2 ATM CHEK2 BRCA1
